Source: Rummagene, which extracts columns of genes from supplementary tables. Genes are given as human symbols even where the study used another organism, and not in the table's order.

Genes (9): FABP4, FABP7, FABP9, FABP2, FABP6, FABP5, FABP3, FABP1, PMP2
Column: fcell-10-857919.nxml--Gene
Caption: A-FABP/FABP4/aP2 (adipocyte), E-FABP/FABP5/mal1 (epidermal), IL-FABP/FABP6 (ileal), B-FABP/FABP7 (brain), M-FABP/FABP8 (myelin), and T-FABP/FABP9 (testis) ( **Table 1**)  The features of FABP family membersFABP1FABP2FABP3FABP4FABP5FABP6FABP7FABP8FABP9

Paper: PMC9013884
